Paper: PMC6843882
Gene lists read by software from the paper's tables and supplementary files (Rummagene). Names were converted to human gene symbols, whatever the organism studied; row order is not kept.

Column: jcav10p5883.nxml--Transcript_Name
Caption: Table **1**  The top 20 mRMR transcriptsLGALS4PHGR1C15orf48HEPACAM2MT1EPERPC10orf99BEST4RPL21FABP1CPNE8MYL6FCGBPSDCBP2MT1GHSPA1BHNRNPH1TSPAN1MT1MCKB
Genes (20): PHGR1, RPL21, SDCBP2, CPNE8, MYL6, PERP, LGALS4, TSPAN1, HEPACAM2, FCGBP, MT1E, MT1M, FABP1, HNRNPH1, GPR15LG, HSPA1B, BEST4, COXFA4L3, MT1G, CKB
